Source: Rummagene, which extracts columns of genes from supplementary tables. Genes are given as human symbols even where the study used another organism, and not in the table's order.

Genes (5): CGA, GAA, GGCT, TBX1, TGM2
Column: 10295_2014_Article_1532.pdf-1-Unnamed_7

Paper: PMC4282877
